Paper: PMC11501391
Gene lists read by software from the paper's tables and supplementary files (Rummagene). Names were converted to human gene symbols, whatever the organism studied; row order is not kept.

Column: aging-16-206092-s002.xlsx-DEGs_of_GSE79962-Supplementary_Table_1_The_DEGs_of_GSE79962
Genes (164): MS4A4A, VSNL1, KLHL31, PTPN3, ELL2, ETS2, VCAN, DHRS7C, DEPP1, TIMP1, PI15, ATP13A3, IL33R, CHI3L1, POR, FSD2, TCEAL9, CCL11, KCNK1, ASB15, HRH2, NOX4, STC1, MAMDC2, CEMIP2, PPBP, RNF122, USP2, DEFA1B, ASB11, CYP4B1, SERPINB1, AQP4, TENT5C, CCL2, EFEMP1, GADD45B, SLC2A3, SIK2, ANGPT2, BTG2, S100A12, SAT1, GRAMD1B, NREP, ASB2, MT1A, ADAMTS9, HAMP, PTX3, GPR22, RIPK2, GRAMD4, PIK3R1, ADIPOQ, TMEM182, NAMPT, SMCO1, SERPINE2, IFIT1, FAM180A, ANKRD2, COQ10A, FITM2, TFPI2, NT5C1A, SERPINA3, S100A8, VIT, SMAD3, ADAM19, HEY2, SYNPO2L, MS4A6A, MID1, SGPP2, TGIF1, TSPAN12, HSPA1B, HLF, HIVEP2, C3orf52, NPPB, MLLT11, MYL7, C1QTNF1, DGKD, CP, FCN3, SLC25A30, PYGM, PNP, RAB15, IER3, IL1RAP, HILPDA, NR4A3, HIGD1B, SMYD1, STAT3, DIAPH1, KLHL8, JUNB, CEBPD, AIF1L, P2RY14, F13A1, BHLHE40, PDP1, TNFRSF11B, TGM2, CAVIN4, XIRP1, S100A9, NEB, PPP1R3A, SERPINE1, SLC7A5, KLHL38, C10orf71, CHRM2, PDK4, TXLNB, PTGIS, HBB, SLC6A6, G0S2, HVCN1, MID1IP1, SOCS3, PPP2R3A, CYP1B1, RRAD, SLCO2A1, CISH, LRRC39, MFAP5, ZFP36, NPPA, PPM1K, IL1R2, RARRES1, PLIN2, OSMR, FABP4, FBXO40, SLN, BMP5, CA14, MT1M, CORIN, LSMEM2, MYC, SLC5A1, PLA2G2A, HBA2, HECW2, TUBA3E, GPAM, THBS1, MRC1, HBD, MLF1, GUCA1C

Column: aging-16-206092-s004.xlsx-module_linen-Supplementary_Table_3_The_neutrophil-related_module_genes_in_WGCNA
Genes (757): SPOPL, PUSL1, RTBDN, PRELID2, LPIN2, TRMT11, CHMP2B, TMT1B, TM4SF18, HLA-DPA1, RELL1, COL6A1, MYO5A, TBC1D2B, TFEC, VSIG4, ARSA, TLR3, TGFBI, C3AR1, CA1, MED23, DNAJB9, ZBED8, ADNP, CYLD, PLCB2, TPST2, HLA-DRA, JAML, ADGRF5, DDX42, CCDC68, GULP1, PYGL, ERO1B, LILRB4, PLA2G2A, TEK, PTPRJ, RRP36, ILDR2, LIPN, FCGR2A, CSRNP2, ZNF354B, C2, MTHFD2L, IQGAP2, MAP3K1, TMEM37, IGSF6, GJA5, VN1R1, ZNF547, ST8SIA4, PTPN18, SETDB2, ZNF366, NR1H3, GLTPD2, CADM1, GPX8, FBXO9, H1-3, LYSMD2, PAMR1, NDUFS5, THEMIS2, TGFB1, PGLS, EBF3, VIM, ZNF189, CLN3, CD209, EPRS1, SLC9A9, CD4, NUCB2, VAMP8, SMS, EMC4, APOBEC3B, KIAA1191, CD320, ALDH1A1, SNX10, STAM, KLRD1, PTK2B, MST1, CD58, RGL1, ITGB2, ZC2HC1C, TFB1M, ARHGAP18, WHR1, NSDHL, CFAP298, USP53, LPCAT3, GNG2, RNASE2, RASSF3, TCN2, KCNJ15, INKA2, CD163, DRC9, ARSK, CAMKK2, PACRGL, CDNF, PRLH, DIS3, VAMP4, TYROBP, PTPN11, LCE1D, LYVE1, SLC44A1, MBD4, SMC6, TIGD7, CTSS, LPAR6, GOLGA4, ENG, POLD3, FCHO2, LYN, MPP3, MNDA, ACKR1, TAF13, CXCL6, EMP3, PIM3, PKHD1L1, DMXL2, SRF, CHML, NTMT1, HCK, GCA, DDT, CCDC181, CHGB, SFXN2, ST6GALNAC1, CISD1, MRC1, NCF2, H4C3, MIF4GD, ZNF805, TARS1, SIGLEC16, SDCBP, TMIGD3, PLXNC1, ARG1, TMEM168, DDX24, FLI1, TLR6, RNF139, APBB1IP, FPR3, MAFB, ZBTB10, SDE2, TBC1D25, SCIMP, MPEG1, COX4I2, ZNF521, LYZ, GLMP, STAB1, GLA, AKT3, ITGA6, MYLIP, CARD6, NECAB3, DPM1, IFI30, TSFM, NFIL3, RXYLT1, CLN5, CSTA, XPNPEP2, NCKAP1L, TMEM88, EPB41L2, LASP1, B9D1, ADPRH, CDK14, EEF1AKMT2, C16orf95, EFHD2, CCND3, CSF3R, FYB1, MARVELD1, ST8SIA6, ZNF747, TECRL, COIL, MS4A14, CIAO3, MSR1, LSM1, CD53, DISP1, CALD1, TUBA3D, CCL18, DXO, ETHE1, SIGLEC9, RRM2, GNS, RAB11FIP2, SLC25A16, SPAG1, ID2, SMAP2, CD74, POLR1E, RNASEH1, CALCOCO2, FGR, DAPK1, MS4A6A, MAP3K13, GIMAP4, VAV3, ISLR, AOAH, HMOX1, FKBP15, NQO1, ZNF639, CPM, CNTLN, NSRP1, CTSB, MXD1, PLAA, S100A4, TEX261, CRIP1, THBD, NSUN2, IRAK4, RUNDC1, EVI2B, TIPARP, CENATAC, CLEC7A, TLR1, DPYD, IDH2, CD34, RAD18, QTRT1, ZXDB, SNAP47, FCGR2C, ARHGAP15, BCL2A1, DDB1, DHX57, GGH, ACSL3, WIPI1, FBXW2, HTRA3, SERPIND1, SLAMF8, ECHDC1, FAM222B, CHL1, EIF2AK4, FABP4, SLC35B3, LCP1, SERPINA1, GFUS, CD109, SFXN3, TXNDC11, RRP15, ACAP2, SLC30A1, ZNHIT2, RNF113A, PARP4, PLEKHA3, CHSY1, ANKRD28, FBXO31, EDNRA, EPB41L3, TMOD3, SELPLG, FOLR2, HGSNAT, ERBB2, BCL11A, GTF3C4, UBE2V2, DHRS11, RAC2, BTN3A1, BIN2, SCO1, SCD, LYST, HCST, NECTIN3, NAA16, WARS2, PTPRB, GABRE, NR5A2, CD37, DEFA1B, NHLRC2, ANXA1, TIMP2, F5, ARFGEF3, CNKSR3, CALHM5, GPR34, IL1R2, CADPS2, ELL, RNMT, RECK, CD48, PEX1, GNG11, LIN7A, ATG3, CSTPP1, TP53BP1, ATRNL1, IL10RB, SLCO3A1, LCP2, RNH1, CYBB, LTA4H, EPC1, HAUS1, CACNB1, OGFRL1, ITM2A, RTCA, ZNF346, INTS8, DOCK11, MBOAT1, CMTM3, NUP42, CD300LG, CXCR4, RNASET2, TCHP, C1orf162, LGALS9, CEP19, SPP1, HPRT1, KCNB1, KRCC1, ABLIM2, CXCL12, MRPS26, NREP, P2RY13, PKDCC, SKAP2, PHTF1, PER2, HLX, IL6, NUDCD2, AKTIP, ZIM2, NHERF2, WNT9A, EMC8, LYRM1, LILRB2, CYYR1, AP1S2, SLFN11, CD52, SRA1, MTFMT, SBDS, CD68, TBXAS1, SNRPG, MTG1, TCEAL2, DOCK2, EEIG2, MTHFR, VPS37B, PSMC6, KIFBP, GCNT1, PGD, NEU3, ARG2, SLC22A5, ATP6V1E1, TNS3, SLC11A1, NRN1, NAPA, EDIL3, MICAL1, ITPRIP, MAP4K2, URGCP-MRPS24, ENTPD1, PTPN6, GALNT7, CSF1R, EGLN1, LILRB3, FCGR3A, ACTA2, ARL13B, ACTMAP, COTL1, CAMK2B, IRF2BPL, NAGA, IKZF4, SIRT3, OAS1, EMCN, FBXO4, RHOG, LIPA, ANKRD22, FCGR3B, RBPMS2, TSC22D1, LAPTM5, SOCS4, TLR4, LAIR1, PLTP, MSL2, CEACAM6, HP, WNT2B, SECTM1, EPB41, GNA15, PLBD1, SLC15A3, MOV10, CNTNAP3B, S100A12, FPR1, ZNF304, LCE3B, CD180, SLPI, KIAA1958, PI3, MED14, BTN2A1, CRLF1, IFT43, DMAP1, FUT8, FCER1G, C1QB, PTPRC, UBB, ALOX5AP, FBN2, GRK5, SREBF1, CAVIN1, KIAA0753, CSK, SLCO2B1, S100A9, PM20D1, RBM8A, THAP1, NAB1, NUDT16L1, NT5C3A, GATD3, LRRK2, MTM1, NAP1L1, WDPCP, CD14, PHYHD1, MMACHC, JAK2, PRKCB, MERTK, ADAMTS5, ARHGEF3, CD82, ITGA11, P2RX4, INPP4A, ARL4C, GPR141, TXNL4A, HEXB, ACSS1, SH3KBP1, BLNK, ADA2, NAP1L3, HLA-DPB1, RAB20, PIGZ, ATE1, SEPSECS, LST1, BASP1, ENTPD4, GGT7, OS9, PHC3, C1R, WFS1, CORIN, SNX6, DERL3, PTGDR, C3, DCLK1, DIABLO, CD84, SLC66A2, CYTIP, DAP, ABI3BP, DOCK8, UGGT2, BST1, QRFP, TRNAU1AP, SLC5A3, RNF125, GMFG, S100A10, MAD2L2, RUFY3, SUSD4, RABL2A, RIPOR2, FAM20A, RASSF2, PLXND1, SHQ1, ADD3, LILRA2, ZNF773, SH3BP2, FKTN, PPM1B, THAP5, SLC16A10, EIF5B, MFAP5, PRCP, SLC49A4, PKIG, RNF144B, SH2D3C, SOX17, ZMYM2, NRBF2, OR8G1, SIGIRR, SPIRE1, LGALS3BP, ATP2A3, C5AR1, CNPY3, CCDC32, ELANE, CEACAM8, NAF1, ATP2B1, CSNK2A3, SASH1, TSPAN14, C1S, MEOX2, CCDC88C, GGTA1, YJU2B, PIGL, IRAG2, TRIM25, SMPD1, IL18, PKM, F13A1, PIK3AP1, CD177, TMSB4Y, CPPED1, DUSP14, FAM168A, SLA, GUCY1B1, RING1, SPI1, ADAP2, RAB11FIP3, STK40, PXDNL, B4GALT4, FGD5, RNASE6, HSPBAP1, PSMD8, LPCAT2, ARHGDIB, TMEM167B, RBM47, ERICH5, HSPA1L, SH3BGRL, ZNF221, PSMA1, MYO1F, IL17RD, DAB2, TSPYL2, MTSS1, RHBDD2, RNF157, RAPGEF4, MBTD1, C1QC, CSTF1, UHRF2, AQP9, ITGAM, PLEK, RBM26, RHOBTB3, IQGAP1, SLC30A5, TSHZ3, DNMBP, DDX19A, CTSH, ZNF470, HFE, CR1, GPATCH2L, GNAQ, SLC25A37, TIMM17A, SORL1, HLA-C, NPB, JPH2, SLC22A4, PLRG1, SELL, FUBP3, E2F6, ZEB2, AIF1, LPAR3, CD2BP2, DHRS3, KYNU, KLF10, FXYD5, FHL5, CCNH, C1QA, MGAM, PIK3R6, PSEN2, CYTH4, GJA4, EVI2A, VNN2, PUDP, NTAQ1, PILRA, METTL8, ZBTB21, SNRPA1, EMC2, MRPS6, PODXL, RWDD2A, IFITM1, NDUFAF7, ARRB2, TLR2, HNMT, HSPE1-MOB4, PLET1, S100A8, TMEM221, UBE3B, SEC63, MIIP, IL10RA, ZNF227, IGFBP6, UCN2, LILRB5, DARS2, SOCS2, GUSB, ZNF623, NCF4, HCLS1, SNRNP48, SRP54, GIMAP7, TMOD2, MS4A4A, GLIPR2, TNFSF13B, TMEM154, HNRNPA0, NYNRIN, DTNA, CERS5, KDR, U2AF1L4, AGPAT2
